Paper: PMC4166678
Gene lists read by software from the paper's tables and supplementary files (Rummagene). Names were converted to human gene symbols, whatever the organism studied; row order is not kept.

Column: ncomms5767-s5.xls-Sheet1-Unnamed_1
Caption: Supplementary Data 4Approximate copy number of citric acid cycle-related genes in the 6 sequenced cell lines
Genes (25): ACLY, ACO1, ACO2, CS, DLAT, DLD, DLST, GLS, GLS2, IDH1, IDH2, IDH3A, IDH3B, OGDH, OGDHL, PDHA1, PDHA2, PDHB, SDHA, SDHB, SDHC, SDHD, SUCLA2, SUCLG1, SUCLG2

Column: ncomms5767-s3.xls-Novel_common_homozygous_SNP-Gene_of_lower_interest_white
Caption: Supplementary Data 2Manually annotated single-nucleotide polymorphisms (SNPs) and structural variants (SVs)
Genes (122): ACSM5, ADAMTS15, ADAMTSL3, ADGRG4, AGRN, ALPK2, ANKS1B, ARHGEF17, BAAT, BACC1, BCO2, BTBD3, C2CD3, CAPN1, CBX2, CC2D2A, CCDC34, CCR5, CHD6, CLDN16, COL26A1, COL6A3, CRAMP1, CREB3L1, CRYBA1, CYP24A1, DCHS2, DGKZ, DNAH10, DNAH9, DZIP1, EBP, EVA1A, EXOC4, EXOG, GBP5, GCN1, GOLM1, GPR149, H6PD, HERC6, HSP90B1, HSPG2, HUWE1, ICA1, IFI27, IQCK, KCNIP3, KCNK1, LDLR, LRRN1, MAP3K14, MICAL2, MKX, MOB3A, MRO, NACAD, NAGA, NEK9, NME9, NOC3L, OASL, OGFR, OR5D14, OR5M10, OR8I2, P2RY8, PCDH18, PCDHB9, PCF11, PCNX2, PCSK4, PIEZO1, PIK3C2A, PILRA, PIP4P1, PITPNM1, POLR1A, PRSS23, RAB11FIP1, RBPJL, RETNLB, RIC8B, RIN2, RNF111, RPRD2, RYK, SARM1, SEL1L2, SELENON, SELP, SEZ6, SIPA1L3, SIRPG, SLC38A3, SLC9C1, SORBS3, SPAG1, SPICE1, SPRY1, SRD5A3, STK3, SZT2, TANC1, TENM2, TFDP3, TG, TGM6, TMEM37, TRPC6, TSPAN16, TTC27, TTC28, USP1, VPS13B, XG, ZAN, ZDHHC16, ZFP69B, ZNF143, ZNF595, ZNF687

Column: ncomms5767-s3.xls-Known_common_homozygous_SNP-Gene_symbol
Caption: Supplementary Data 2Manually annotated single-nucleotide polymorphisms (SNPs) and structural variants (SVs)
Genes (993): A1BG, A2ML1, AADACL3, ABAT, ABCA10, ABCA13, ABCA6, ABCA9, ABCC2, ABCC6, ABCC8, ABHD1, ACACB, ACAN, ACOX1, ACP6, ACSF3, ACY3, ADAM33, ADAM8, ADAMTS14, ADAMTS4, ADAMTS8, ADCY3, ADGRE1, ADGRE3, ADGRF3, AGBL3, AGXT2, AHDC1, AHNAK2, AHSG, AJAP1, AK7, AKAP12, AKAP3, AKAP5, AKNAD1, AKR1C4, ALCAM, ALDH1B1, ALDH3A1, ALDH3B2, ALK, ALPK1, ALPK2, ALS2, ALX4, AMH, ANKFN1, ANKLE1, ANKRD11, ANKRD16, ANKRD2, ANKRD24, ANKRD60, ANKRD62, ANKS1A, ANKS6, ANLN, ANO5, ANO9, ANXA10, ANXA13, APBB2, APC, APOB, APOBEC3B, APOBR, APOL1, APOL2, AQP9, ARAP2, ARHGAP10, ARHGAP11A, ARHGAP18, ARHGAP29, ARHGAP9, ARHGEF11, ARHGEF15, ARHGEF5, ARL13A, ARVCF, ASB15, ASB16, ASCC3, ASH1L, ASPM, ASTL, ATAD2B, ATG2B, ATG4B, ATOSA, ATP10A, ATP10D, ATP13A5, ATP1A4, ATP7B, ATP8B4, ATR, ATRNL1, AURKA, BAAT, BAHCC1, BAHD1, BAIAP3, BARD1, BBS10, BBS12, BCAS1, BCAS3, BCL2L15, BCO2, BDP1, BICC1, BMP2, BMP3, BOD1L1, BPIFA3, BRCA1, BRDT, BRWD1, BTBD16, BTLA, C10orf53, C10orf71, C11orf16, C11orf52, C17orf58, C1orf116, C1orf141, C1orf167, C1orf87, C2CD3, C7orf57, C8B, CA6, CABS1, CABYR, CACNA1E, CACNA1H, CALHM3, CALML5, CAND2, CAPG, CARD8, CASP10, CASP7, CCDC175, CCDC181, CCDC33, CCDC57, CCDC60, CCDC66, CCDC7, CCDC77, CCDC90B, CCL15, CCL22, CCT8L2, CD200R1, CD248, CD33, CD44, CD86, CDCP1, CDH17, CDH23, CDH3, CDK11A, CDK5RAP2, CEACAM18, CEACAM7, CELA1, CENPC, CENPF, CEP104, CEP120, CEP126, CEP135, CEP164, CEP192, CEP72, CEP85L, CES5A, CFAP36, CFAP58, CFAP65, CFTR, CGNL1, CHAT, CHD1L, CHD9, CHIA, CHRNA9, CIB3, CIITA, CLCN1, CLEC1B, CLGN, CNDP2, CNGB1, CNGB3, CNTROB, COBL, COCH, COG4, COL12A1, COL17A1, COL1A2, COL4A1, COL5A3, COL6A3, COL6A5, COL6A6, COMMD2, COQ3, CORIN, CPAMD8, CPB2, CPXCR1, CR1, CR1L, CRACD, CRACR2B, CREB3L2, CRISP3, CTXN3, CUBN, CUEDC1, CYB5R2, CYP26C1, CYTL1, DCC, DCHS2, DCK, DDX51, DDX52, DDX60L, DEF6, DEFB128, DHTKD1, DISP3, DLAT, DLC1, DMGDH, DMXL2, DNAH11, DNAH17, DNAH7, DNAH9, DNAJB13, DNTT, DNTTIP2, DOCK1, DOCK6, DPP6, DSEL, DSG2, DSG3, DST, DUOX1, DUOX2, DUSP6, DYNAP, E2F2, EARS2, ECE1, ECEL1, EEPD1, EFCAB13, EFHB, EFR3A, EHBP1L1, EIF2AK3, EIF2AK4, EIF4G1, ELAPOR1, EML1, ENPEP, ENPP2, ENTPD8, EPHA1, EPHA8, EPRS1, ERAP1, ESPL1, ETAA1, EVC, EVI5, EXD1, EXOC6, FAM13A, FAM149A, FAM170B, FAM187B, FARS2, FARSB, FASTKD3, FAT2, FAT3, FAT4, FBLIM1, FBLN2, FBN1, FBP2, FCRL5, FER1L6, FGL1, FHIP1B, FHOD3, FKBP15, FLT3, FMN1, FNDC1, FOCAD, FOXJ3, FOXR2, FRAS1, FREM1, FREM2, FREM3, FRMD4B, FUT9, GABRR1, GALC, GALNT8, GANC, GART, GBP2, GBP3, GBP7, GEMIN4, GEMIN5, GFRAL, GGA2, GINS1, GLB1L3, GLDN, GLI1, GLP2R, GLRX3, GLT6D1, GLYAT, GNA15, GNB1L, GOT2, GPAM, GPC4, GPR158, GPRC6A, GPRIN3, GRK4, GSTA5, GSTZ1, H1-7, HADH, HAL, HCRTR1, HEG1, HELB, HELQ, HELT, HELZ2, HEMK2, HEPHL1, HERC1, HERC5, HHLA2, HIVEP1, HIVEP2, HIVEP3, HKDC1, HOXB1, HOXB7, HPF1, HPR, HPS1, HPS4, HPSE, HS1BP3, HSD3B1, HSF5, HSP90AA1, HSPG2, HTATIP2, HTR3C, HTR3D, HYAL2, ICE1, IFIH1, IFIT2, IGSF11, IL15RA, IL17REL, IL22RA1, IL23R, IL36A, IL38, IL5RA, INPP5F, INSL5, IRAG2, IRAK1, IRAK2, ISM2, ITGA11, ITGAE, ITGB4, ITIH1, ITIH2, ITIH4, ITIH5, ITPRID1, JAML, JCAD, JMJD1C, JMY, KANK4, KANSL2, KATNIP, KAZALD1, KCNA7, KCNE4, KCNJ11, KCNJ5, KCNS3, KDM7A, KHNYN, KIAA0586, KIAA1614, KIF20B, KIF24, KIF2B, KIF7, KLHDC7A, KLHL31, KLHL40, KLK4, KNDC1, KNL1, KRT24, KRT32, KRT37, KRT38, KRT6B, KRT74, KRT75, KRT76, KRTAP22-1, L1TD1, L3HYPDH, LACTB, LAMA2, LAMA4, LAMA5, LAMC3, LARP1B, LBR, LCT, LENG9, LGR6, LIPN, LLGL2, LMO7, LOXL2, LOXL4, LRP1, LRP4, LRRK2, LTBP4, MAGEB3, MAGEF1, MALRD1, MAN2B1, MAN2B2, MAP1A, MAP3K1, MAP3K20, MAP9, MAPK4, MAPK8IP3, MARCHF8, MARK3, MASP2, MATN2, MBOAT4, MCCC1, MCHR1, MCM4, MCPH1, MDN1, MECR, MEIG1, MEP1B, METTL22, METTL27, METTL2B, METTL4, MGMT, MICAL2, MIIP, MINK1, MLH3, MLIP, MLN, MLPH, MMP20, MMP27, MMP9, MMS19, MMUT, MOCOS, MORC1, MORC4, MPRIP, MROH7, MS4A13, MS4A14, MST1R, MSX2, MT1A, MTG1, MTIF2, MUC12, MUC16, MUC17, MUC19, MUC4, MYCBPAP, MYG1, MYH15, MYH3, MYH6, MYH7B, MYLK, MYO18B, MYO3A, MYO3B, MYO5A, MYO5B, MYO9A, N4BP2, NAALADL2, NADK, NADSYN1, NAGLU, NAT2, NBEA, NEB, NECTIN4, NEDD4, NEFH, NEIL3, NES, NID2, NINJ1, NKAPL, NKX1-1, NKX2-6, NLRP14, NLRP8, NOX5, NPAS2, NPAT, NPSR1, NRAP, NRCAM, NT5DC4, NT5E, NUDT18, NUGGC, NUP160, NUP210, NYAP2, OAF, OAS1, OAS2, OAS3, OBSCN, OBSL1, OC90, OLFML2B, OR10A6, OR10Q1, OR10V1, OR11H6, OR11L1, OR13D1, OR13J1, OR14I1, OR1B1, OR1I1, OR1L6, OR1L8, OR1N2, OR1Q1, OR2B11, OR2D2, OR2G2, OR2G3, OR2T11, OR4K2, OR4L1, OR4X1, OR51B2, OR51B6, OR52A1, OR52B6, OR52E4, OR52H1, OR52I1, OR52W1, OR56A4, OR56B1, OR5AK2, OR5B2, OR5B3, OR5D13, OR5T2, OR6N1, OR6S1, OR7C1, OR8D4, OR8K1, OR9G4, OSCP1, OSGIN1, OTOGL, OTOP3, OVCH1, OVCH2, P3H3, PAGE2, PAGE3, PANK4, PAPLN, PARD3B, PARM1, PARP10, PARP4, PATJ, PAX9, PBLD, PCDHA1, PCDHB6, PCDHB7, PCDHGA1, PCLO, PCM1, PCMT1, PDCD4, PDE11A, PDE5A, PDPN, PEAR1, PECAM1, PEMT, PER3, PFAS, PGLYRP2, PHC1, PHIP, PIH1D1, PIKFYVE, PIP4K2A, PITRM1, PKD1L2, PKD2L2, PKHD1, PLA2G3, PLCE1, PLCG1, PLEKHG4B, PLEKHH1, PLK4, PNMA3, PNPLA3, POF1B, POLE, POLR1B, POU2F3, PPCDC, PPEF2, PPM1J, PRDM15, PRDM7, PRKCQ, PRP4K, PRPH2, PRR4, PRRC2B, PRRC2C, PRRT3, PRSS38, PRSS48, PRSS53, PRX, PSG2, PSMB1, PSMF1, PTCHD3, PTPN22, PTPRQ, PTPRS, PXK, PZP, QRFPR, QSER1, R3HCC1L, RABL6, RAET1L, RASGRP4, RBM11, RBM20, RCBTB1, RGS16, RGS7BP, RHBDF2, RIPK4, RMI1, RMP64, RNASE7, RNASE9, RNASEL, RNF144A, RNF183, RNF187, RNF207, ROR2, RP1L1, RPF1, RRBP1, RREB1, RRP1B, RSPH4A, RTKN2, RTTN, RWDD3, RXFP4, RYR3, S100Z, SALL1, SCARF1, SCD, SCFD2, SCLT1, SCN1A, SCN4A, SCNN1A, SDAD1, SEC14L1, SEC16B, SEC23A, SEC31B, SELENON, SELP, SERPINA9, SERPINB8, SETX, SFI1, SFSWAP, SFTPB, SH2D3C, SH2D4A, SH3YL1, SHOC1, SHROOM3, SIRPB1, SKA1, SLC10A6, SLC12A1, SLC16A9, SLC18A1, SLC22A1, SLC22A14, SLC22A25, SLC25A45, SLC26A2, SLC28A1, SLC29A3, SLC2A9, SLC35D4, SLC38A12, SLC39A12, SLC4A3, SLC52A1, SLC6A5, SLF2, SLFN11, SLFN12L, SMIM29, SMIM43, SMPD1, SMR3A, SNX19, SOD2, SORCS2, SORD, SOWAHA, SP100, SPATA20, SPDL1, SPINK6, SPRTN, SPTA1, SPTBN5, SPTLC3, SRSF4, SSX5, ST6GALNAC3, STAB1, STAP2, STEAP4, STIL, STING1, STK11IP, STON2, STRN3, STX2, SULT1A1, SUN5, SVIL, SWAP70, SYDE2, SYNE1, SYNE2, SYNPO2, SYTL1, SYTL2, TACC2, TACC3, TAF1C, TAF3, TAPBPL, TAS1R2, TAS2R10, TAS2R16, TASOR2, TBC1D32, TBC1D4, TBC1D5, TBX15, TCHH, TDRD10, TECTA, TEKT3, TEX35, TG, TGFBRAP1, TGM6, THAP9, THEM5, THNSL2, THSD7A, TIGD2, TIGD4, TKFC, TLR1, TLR10, TLR6, TMC3, TMC4, TMEM140, TMEM171, TMEM177, TMEM225, TMEM244, TMEM260, TMEM270, TMPRSS11F, TMPRSS5, TMPRSS6, TNC, TNFRSF10A, TNFRSF8, TNK1, TOP1MT, TOPBP1, TOR3A, TP53BP1, TPCN2, TPO, TPSG1, TRAF3IP3, TREML4, TRIM36, TRIML1, TRIOBP, TRMT5, TRMT9B, TRPM1, TRPM3, TRPV3, TRUB1, TSEN54, TSHB, TSHR, TSKU, TSPO, TSPYL4, TTC21B, TTLL5, TTN, TUBG2, UBAP2, UBQLNL, UBXN11, UCP1, UCP2, ULK4, UNC13A, UNC13C, UNC79, UPK1B, USF3, USH2A, USP35, USP45, USP53, USP6, UTP20, UTP25, VAV3, VDR, VPS13B, VWA3A, VWF, WASF2, WBP1L, WDFY4, WDR17, WDR38, WDR81, WFDC3, WHRN, WIPI1, WNK1, WNT8B, WWC2, YTHDC2, ZAN, ZBTB40, ZBTB8A, ZFHX2, ZFP91, ZFR, ZFR2, ZFYVE16, ZFYVE19, ZFYVE27, ZMYM1, ZNF112, ZNF117, ZNF208, ZNF214, ZNF229, ZNF23, ZNF235, ZNF236, ZNF28, ZNF280B, ZNF335, ZNF33A, ZNF33B, ZNF419, ZNF470, ZNF474, ZNF488, ZNF518B, ZNF534, ZNF543, ZNF578, ZNF614, ZNF646, ZNF654, ZNF665, ZNF675, ZNF695, ZNF707, ZNF708, ZNF761, ZNF777, ZNF778, ZNF804A, ZNF816, ZNF83, ZNF91, ZNF92, ZSCAN2, ZSCAN29, ZSWIM3, ZWINT

Column: ncomms5767-s3.xls-Novel_known_unique_homoz_SNP-a_symbol
Caption: Supplementary Data 2Manually annotated single-nucleotide polymorphisms (SNPs) and structural variants (SVs)
Genes (32): ALDH3B1, ARHGEF26, BCL10, CFTR, CGB7, DSPP, GSX2, HSPA1B, JPH2, MIPEP, MTHFSD, MUC2, MVB12B, OR14A16, OR2L13, OR2T8, PCDHB11, PCDHB7, PCDHB8, PLEC, PRB3, PRKDC, PSMG4, RNF32, RSPH10B, SART3, TAP2, THOP1, TNNI3, UGGT2, WASHC2A, WASHC3

Column: ncomms5767-s3.xls-SNPs_in_cancer_genes-Symbol
Caption: Supplementary Data 2Manually annotated single-nucleotide polymorphisms (SNPs) and structural variants (SVs)
Genes (43): AKT2, APC, ASXL1, ATM, ATRX, BCL6, BLM, BRCA1, BRCA2, CCNE1, EGFR, ERBB2, ERCC4, ERCC5, FANCA, FANCC, FBXW7, FHIT, HNF1A, IKZF1, JUN, LCP1, MDM4, MITF, MYC, MYCL, NF1, NFIB, PAX5, PAX8, PMS2, PTEN, RB1, RECQL4, RET, SETD2, SOCS1, SRGAP3, TP53, TSC1, VHL, WRN, XPC

Column: ncomms5767-s3.xls-SNPs_in_cancer_genes-Translocation_Partner
Caption: Supplementary Data 2Manually annotated single-nucleotide polymorphisms (SNPs) and structural variants (SVs)
Genes (6): BCL6, HMGA2, MAML2, PDGFRB, PPARG, RAF1

Column: ncomms5767-s3.xls-SV_in_cancer-Symbol
Caption: Supplementary Data 2Manually annotated single-nucleotide polymorphisms (SNPs) and structural variants (SVs)
Genes (404): ABL1, ABL2, ACSL3, AFDN, AKAP9, AKT1, AKT2, ALDH2, ALK, APC, ARHGEF12, ARID1A, ARID2, ARNT, ASPSCR1, ASXL1, ATF1, ATIC, ATM, ATRX, BAP1, BCL10, BCL11A, BCL11B, BCL2, BCL3, BCL6, BCL7A, BCL9, BCR, BIRC3, BLM, BMPR1A, BRAF, BRCA1, BRCA2, BRD3, BRD4, BRIP1, BTG1, BUB1B, CANT1, CARD11, CARS1, CBFA2T3, CBFB, CBLB, CBLC, CCNB1IP1, CCND1, CCND2, CCND3, CCNE1, CD274, CD74, CD79A, CD79B, CDC73, CDH1, CDH11, CDK12, CDK4, CDK6, CDKN2C, CDX2, CEBPA, CEP43, CHCHD7, CHEK2, CHIC2, CHN1, CIC, CIITA, CLTC, CLTCL1, COL1A1, COX6C, CREB1, CREB3L1, CREB3L2, CREBBP, CRLF2, CRTC3, CTNNB1, CYLD, DAXX, DDB2, DDIT3, DDX10, DDX5, DDX6, DEK, DICER1, DNMT3A, DUX4, EBF1, EGFR, EIF4A2, ELF4, ELK4, ELL, ELN, EML4, EP300, EPS15, ERBB2, ERCC2, ERCC3, ERCC4, ERCC5, ETV1, ETV4, ETV5, ETV6, EWSR1, EXT1, EXT2, EZH2, FANCA, FANCC, FANCD2, FANCE, FANCF, FANCG, FAS, FBXW7, FCGR2B, FEV, FGFR1, FGFR2, FGFR3, FH, FHIT, FIP1L1, FLI1, FLT3, FNBP1, FOXL2, FOXO3, FOXP1, FSTL3, FUBP1, FUS, GAS7, GATA1, GATA2, GATA3, GMPS, GNA11, GNAQ, GNAS, GOLGA5, GOPC, GPC3, GPHN, H4C9, HERPUD1, HIP1, HLF, HMGA1, HMGA2, HNF1A, HNRNPA2B1, HOOK3, HOXA11, HOXA13, HOXA9, HOXC11, HOXC13, HOXD11, HOXD13, HRAS, IDH1, IDH2, IGK, IGL, IKZF1, IL2, IL21R, IL6ST, IL7R, IRF4, ITK, JAK1, JAK2, JAK3, JAZF1, JUN, KAT6B, KDM5A, KDM5C, KDM6A, KDR, KIAA1549, KIT, KLF6, KLK2, KMT2A, KMT2C, KRAS, KTN1, LASP1, LCK, LCP1, LHFPL6, LIFR, LMO1, LMO2, LPP, LYL1, MAF, MAFB, MALT1, MAML2, MAP2K4, MDM2, MDM4, MECOM, MED12, MEN1, MET, MITF, MLF1, MLH1, MLLT1, MLLT10, MLLT3, MLLT6, MN1, MPL, MRTFA, MSH2, MSH6, MSI2, MSN, MTCP1, MUC1, MUTYH, MYB, MYC, MYCL, MYCN, MYD88, MYH11, MYH9, NACA, NCOA1, NCOA2, NCOA4, NDRG1, NF1, NF2, NFE2L2, NFIB, NFKB2, NIN, NKX2-1, NONO, NOTCH1, NOTCH2, NPM1, NR4A3, NRAS, NSD1, NSD2, NSD3, NTRK1, NTRK3, NUMA1, NUP214, NUP98, NUTM1, OLIG2, OMD, P2RY8, PAFAH1B2, PALB2, PAX3, PAX5, PAX7, PAX8, PBRM1, PBX1, PCM1, PCSK7, PDE4DIP, PDGFB, PDGFRA, PDGFRB, PER1, PHOX2B, PICALM, PIK3CA, PIK3R1, PIM1, PLAG1, PML, PMS1, PMS2, POU2AF1, POU5F1, PPARG, PPP2R1A, PRCC, PRDM1, PRDM16, PRF1, PRKAR1A, PTCH1, PTEN, PTPN11, RAD51B, RAF1, RALGDS, RANBP17, RAP1GDS1, RARA, RB1, RBM15, RECQL4, REL, RET, RMI2, ROS1, RPL22, RPN1, RUNX1, SBDS, SDHAF2, SDHB, SDHC, SDHD, SEPTIN6, SET, SETD2, SF3B1, SFPQ, SH3GL1, SLC45A3, SMARCA4, SMARCB1, SMO, SNX29, SOCS1, SOX2, SRGAP3, SRSF3, SS18, SS18L1, SSX2, SSX4, STK11, SUFU, SUZ12, SYK, TAF15, TAL1, TAL2, TCEA1, TCF12, TCF3, TCF7L2, TCL1A, TET2, TFE3, TFEB, TFG, TFPT, TFRC, THRAP3, TLX1, TLX3, TMPRSS2, TNFAIP3, TNFRSF14, TNFRSF17, TOP1, TP53, TPM3, TPM4, TPR, TRA, TRB, TRD, TRIM27, TRIM33, TRIP11, TSC1, TSC2, TSHR, TTL, USP6, VHL, VTI1A, WAS, WIF1, WRN, WT1, XPA, XPC, XPO1, ZNF331, ZNF384, ZNF521
